Source: Rummagene, which extracts columns of genes from supplementary tables. Genes are given as human symbols even where the study used another organism, and not in the table's order.

Genes (40): ADRA1A, ANKRD44, ANXA5, ANXA6, B3GALT1, CDC25A, CEBPA, CFD, CPAMD8, CTDSPL2, CYP4F8, DAPK1, ELOVL4, EPS8, FLNA, FLT1, GPC4, GPC6, GPD2, GRAP, GTPBP2, LHX2, MBOAT1, PDCD11, PLCB4, RPL32, SCD, SERPINB3, SMARCA4, SPOP, SRM, SUMF1, TBXAS1, XBP1, XDH, ZNF287, ZNF528, ZNF613, ZNF84, ZNF888
Column: 12864_2020_6559_MOESM1_ESM.xlsx-up_gene_list-Gene_name
Caption: genes by comparing our transcript dataset with the C. floridanum RefSeq datasets. Of the **1**  Additional file 1: Table S1. C. floridanum genes assign to the human gene. Up-regulated genes and down-regulated genes were assigned to the human gene. These genes were used for gene set enrichment analysis

Genes (41): ABCA4, ADRA1A, AUH, BAHD1, CAP2, CD63, CRISPLD2, DOCK1, EIF4ENIF1, FLT1, FOSL1, FUT4, HRH2, HTR6, ITGA4, ITGA9, MAN2B1, MAPKAPK2, MPDZ, NPC1, OSBP, PAK2, PLPP3, PNLIP, POU4F3, PTPN7, PTPRA, PTPRS, PTPRT, RAB11FIP4, RGS17, SCD, SERPINB4, SLC46A1, SLC9A6, SLC9A9, SPOPL, SSH2, UBP1, WNK3, ZNFX1
Column: 12864_2020_6559_MOESM1_ESM.xlsx-down_idlist-Gene_name

Paper: PMC7014612
